Paper: PMC8003501
Gene lists read by software from the paper's tables and supplementary files (Rummagene). Names were converted to human gene symbols, whatever the organism studied; row order is not kept.

Column: genes-12-00440.nxml--m
Caption: m6A mRNA modification not only plays an oncogene role, but also an anti-oncogene role (**Table 2**)  Dual effects of m6A mRNA modification on non-small cell lung cancer (NSCLC)writersMETTL3METTL14KIAA1429erasersALKBH5anti-oncogeneFTOreadersYTHDF3YTHDF1YTHDF2YTHDC2
Genes (9): FTO, ALKBH5, YTHDC2, METTL3, VIRMA, YTHDF2, METTL14, YTHDF1, YTHDF3
